Source: Rummagene, which extracts columns of genes from supplementary tables. Genes are given as human symbols even where the study used another organism, and not in the table's order.

Genes (22): FOXA3 ALDH1A1 DNAJA1 IP6K2 GPBP1 CCL19 BTG1 EPB41L5 GPR37 ERRFI1 GNS PTPRR MIEN1 DSG1 FADS2 PRSS35 GKAP1 CIB1 HEYL NR2F1 FXR1 CD14
Column: 1471-2164-15-28.nxml--Down-regulated_putative_targets
Caption: among the down-regulated putative targets genes using the Fisher test for enrichment analysis. Overall miR-1**4**  Intracellular location and bio-types of down-regulated putative gene targets of up-regulated miRNAsKIAA1191MIEN 1MIS 12NR2F1PRSS35PTPRRRNF 128SLC1A4STAMBPSYBUTMX1TPMTTTRALDH1A1BTG1CCL19CD14CIB1DNAJA1DSG1EPB4 1 L5ERRFI1FADS2FOXA3FXR1GKAP1GNSGPBP1GPR37HEYLIP6K2

Genes (25): CNN1 NHEJ1 OAT DPYD RCAN3 MBL2 LPCAT3 AADAT REEP5 PDRG1 CPQ DENND2D ARG1 CPT1B HDC ADTRP CMPK1 BNIP3L IL1A POLR3GL HMGN4 ACP2 BIN1 HSF2BP RIOX2
Column: 1471-2164-15-28.nxml--Unnamed_2

Genes (27): PTPRR GNS DSG1 TMX1 SYBU GKAP1 NR2F1 HEYL IP6K2 CD14 TTR PRSS35 FOXA3 DNAJA1 FXR1 GPR37 GPBP1 FADS2 KIAA1191 TPMT CCL19 ALDH1A1 CIB1 STAMBP BTG1 ERRFI1 SLC1A4
Column: 1471-2164-15-28.nxml--Symbol

Paper: PMC3902422
